Gene lists read by software from the paper's tables and supplementary files (Rummagene). Names were converted to human gene symbols, whatever the organism studied; row order is not kept.

Genes (19): FAU, HTR1E, PSMD1, RPS13, RPS15, RPS16, RPS17, RPS18, RPS19, RPS20, RPS21, RPS23, RPS24, RPS25, RPS26, RPS27, RPS28, RPS29, RPS5
Column: pone.0306295.s002.docx-0-

Paper: PMC11271905
